Paper: PMC12290164
Source: Rummagene, which extracts columns of genes from supplementary tables. Genes are given as human symbols even where the study used another organism, and not in the table's order.

Column: 12672_2025_Article_3272.nxml-Table_2-Test_dataset
Genes (38): ALKAL1 ANXA3 ARG1 BATF C1QB CCL4L1 CERKL CLEC4D CXCR6 DEFA4 DRC3 FCGR1A GAGE7 GPR84 HP IFI27 IMPACT KIT LMNA LTF MANBAL METRNL MMP8 MMP9 NAIP NOX4 OLFM4 PARD6G RETN RNASE2 S100A12 S100P SFTPC SLC26A8 SLPI VNN1 YAP1 ZDHHC19

Column: 12672_2025_Article_3272.nxml-Table_2-Unnamed_3
Genes (32): BCL11B CBFA2T2 CCR3 CD247 CD3D CD8A CTAG1B ETS1 FCER1A FCRL3 GZMB HBB HEMGN IL2RB IL7R LRRN3 MATK MS4A1 MYBL1 PRSS23 RPL13 RUNX3 SELL SLC25A10 SPOCK2 SPRY1 TCEA3 TCF7 TMEM107 TRAPPC2 UBL7 ZNF660

Column: 12672_2025_3272_MOESM1_ESM.xlsx-Test_DEG_Pool-Upregulated
Genes (137): ACSL1 AGPAT2 ANKRD9 ANXA1 AURKA B4GALT5 BAMBI BASP1 BATF BAZ1A BCL6 BSG C1QB CAPG CCR2 CD163 CD58 CDCA5 CDK1 CEACAM1 CEBPA CENPM CLEC4D CPD CST7 CTNNAL1 CTSD CYSTM1 DACH1 DENND1A DNAJC5 DSC2 DYSF ELL2 EMILIN2 EPAS1 ERI1 ETS2 FAM177A1 FAR2 FCER1G FES FGFR1OP2 FKBP1A FKBP5 FOSL2 FURIN GALM GALNT3 GAS6 GCLM GK GNA15 GPR84 H2BC12 HGF HNMT HP ICAM1 IFI27 IFI27L1 IFITM3 IL18R1 IL18RAP IL1RN KCNMA1 KDM6B KIF15 KIF1B LDLR LIMS1 LMNB1 MAP3K20 MARCKS MARCO MBOAT2 MCEMP1 MCM4 MMP9 MTHFD2 MUC1 MZB1 NBEAL2 NETO2 NFIL3 OASL PCMT1 PFKFB3 PGD PLBD1 PLOD2 POR PRRG4 RAB10 RAB27A RFX2 RHOU RNASE2 RPH3A RRBP1 S100A12 SAMSN1 SAP30 SAPCD2 SAR1B SCO2 SEMA4A SERPINA1 SESN2 SGMS2 SIPA1L2 SLC14A1 SLC16A3 SLC1A3 SLC2A14 SLC38A10 SLC39A8 SLC40A1 SLPI SPATS2L STAB1 STIMATE STOM TGM2 THBS1 TMEM158 TMEM88 TOP2A TPM4 TPST2 TRIB1 TRPS1 TTK TXN TYMS VNN1 XK

Column: 12672_2025_3272_MOESM1_ESM.xlsx-Test_DEG_Pool-Downregulated
Genes (173): ABCB1 ABLIM1 AHNAK AKAP11 AKAP7 ANAPC16 APBA2 ARHGEF18 ARRDC3 ATM ATP6V0E2 ATP8B2 AXIN2 BCKDHB BCL2 BEX4 BIN1 BIRC3 C12orf57 CARNS1 CD47 CD86 CDC16 CDC23 CDC25B CEP68 CHMP7 CNOT7 CSTF3 CUTA CYFIP2 CYLD CYP4V2 DBP DENND2D DGKA DHRS3 DMAC1 DOCK9 DPEP2 DRC2 DYRK2 EEF1G EIF2S3 EIF3F ENOSF1 EPHX2 ERAP2 ERP29 FAM117B FAM162A FBXL16 FCMR FCRLA FHIT FLT3LG FOXP1 GAL3ST4 GAR1 GIMAP1 GIMAP7 GIMAP8 GRAP GTPBP3 HLA-DOB HNRNPM HOXB2 HSH2D ID3 IFIT2 IFT57 IKZF2 IL16 IL23A INPP4A ITGA6 KHDC4 KLF12 KLHL3 KRT72 LANCL1 LBH LDHB LDLRAP1 LEF1 LETMD1 LTB MAL MAML2 MDN1 MFNG MOAP1 MPRIP MRI1 MTX3 MYBL1 NAAA NAP1L1 NCR3 NELL2 NLRP1 NMT2 NOL11 NSA2 NSMCE4A NUDT21 OCIAD2 OXA1L PAN2 PASK PCMTD2 PCYOX1L PLEKHA1 PLSCR3 PNMA3 PRKACB PRKCA PSIP1 PTPN4 RABL2B RASSF1 RBL2 RCSD1 RNASEH2B RORA RPL13 RPL14 RPL15 RPL22 RPL37 RPS23 RPS4X RSAD1 S1PR1 SAMD3 SDR39U1 SH3YL1 SIRPG SLC25A36 SMARCE1 SMN1 SMYD4 SPN STMN3 STRADB STRBP SYNE2 TAF15 TBC1D4 TCERG1 TCF7 TCTN1 TLE5 TMEM204 TNRC6C TOMM20 TPM2 TPP2 TRAF3IP3 TRIB2 TRIM23 TTC27 TTC3 TTC39C TXK TXNIP TYSND1 UBE2F ZNF274 ZNF362 ZNF395 ZNF83 ZNF91

Column: 12672_2025_3272_MOESM1_ESM.xlsx-Validated_Genes-Gene
Genes (89): ABCB1 ABLIM1 ACSL1 AKAP7 ATP6V0E2 ATP8B2 AXIN2 B4GALT5 BASP1 BAZ1A BCL6 BIRC3 CD163 CD58 CDC25B CLEC4D CYSTM1 DGKA DHRS3 DMAC1 DSC2 DYRK2 DYSF EMILIN2 ENOSF1 EPHX2 ETS2 FAR2 FCER1G FCMR FCRLA FLT3LG GK GRAP HP ID3 IL18R1 IL18RAP IL1RN KIF1B KLF12 KLHL3 LBH LDHB LEF1 LMNB1 MARCKS MCEMP1 MMP9 MTX3 MUC1 MYBL1 NBEAL2 NCR3 NELL2 NFIL3 NMT2 OCIAD2 PASK PFKFB3 PGD PLBD1 PLEKHA1 RNASE2 RORA RPL13 RPL14 RPL22 RPS4X S100A12 S1PR1 SAMD3 SEMA4A SH3YL1 SIPA1L2 SIRPG SLC40A1 STAB1 STMN3 TBC1D4 TCF7 TLE5 TMEM204 TRIB1 TRIB2 TTC27 TXK TXN VNN1

Column: 12672_2025_3272_MOESM1_ESM.xlsx-PPI-node_name
Genes (50): ABCB1 ACSL1 AKAP7 AXIN2 B4GALT5 BASP1 BCL6 BIRC3 CD163 CD58 CLEC4D DGKA ETS2 FCER1G FCMR FCRLA FLT3LG HP ID3 IL18R1 IL18RAP IL1RN LEF1 LMNB1 MARCKS MCEMP1 MMP9 MUC1 MYBL1 NCR3 NFIL3 PFKFB3 PGD PLBD1 RNASE2 RORA RPL13 RPL14 RPL22 RPS4X S100A12 S1PR1 SLC40A1 STAB1 TCF7 TLE5 TRIB1 TRIB2 TXN VNN1
